Paper: PMC8745349
Gene lists read by software from the paper's tables and supplementary files (Rummagene). Names were converted to human gene symbols, whatever the organism studied; row order is not kept.

Column: ijms-23-00547.nxml--Primary_Antibodies
Caption: Antibodies used in the present study are shown in **Table 1**  Antibodies used for experimentBeta actinANPBNPCD36HK2PKM2PDHSecondary antibodyAnti-Mouse IgGAnti-Rabbit IgG
Genes (6): NPPB, HK2, CD36, PKM, PDP1, NPPA
